Source: Rummagene, which extracts columns of genes from supplementary tables. Genes are given as human symbols even where the study used another organism, and not in the table's order.

Genes (333): ACP4, ACRV1, ADGRG5, ALOX5, ALX1, AMER2, AMY2B, ANKDD1B, ANKK1, ANLN, AP3B2, ARC, ARHGAP10, ARHGAP11A, ARHGAP11B, ARHGEF37, ARID5B, ASPM, ATOH8, AURKA, AURKB, BAAT, BAIAP2, BCL11B, BCL3, BCOR, BECN2, BMF, BMP5, BMPER, BUB1, BUB1B, C12orf57, C1QTNF6, C1orf162, C20orf204, C3orf80, C6orf141, CARD10, CARD14, CASS4, CCDC102B, CCDC184, CCDC200, CCDC73, CCNB1, CCNB2, CCNF, CCR4, CDC20, CDCA2, CDCA3, CDCA8, CDK1, CDKN1B, CDX2, CENPA, CENPE, CENPF, CFAP43, CHRNG, CKAP2L, CKS2, CLEC18C, CPAMD8, CRISPLD2, CSF1, CTCFL, CYBRD1, CYP1A1, CYP1B1, CYP46A1, DACT1, DEPDC1, DHRS2, DISP3, DLGAP5, DLX1, DNAH3, DNAJA4, DUSP2, DUSP4, E2F3, EBF1, EFCAB5, EGR1, ELF4, EMX2, ENC1, EPHA5, EPS8L2, EPX, ERVH48-1, ESPL1, FBXW10, FCGBP, FGF5, FGF9, FOS, FOXB1, FOXC2, FOXD2, FOXD3, FOXF1, FOXF2, FOXP1, FRG2, FRG2B, G2E3, GAB3, GAD1, GADD45B, GALNTL6, GAS2, GAS2L3, GATA3, GATA4, GBP2, GGT1, GPR35, GTSE1, GUCY1A1, HJURP, HOXA1, HOXA11, HOXA3, HOXA9, HOXB5, HOXB6, HOXC11, HOXC13, HOXC6, HOXC8, HOXC9, HOXD3, HTR3B, HUNK, IFI27, IGLL1, IL13, IL17RE, IL20RB, IL36G, IL3RA, INCENP, INSM1, IQCN, IRF2BPL, IRF5, IRX3, IRX5, IRX6, IZUMO4, JAK3, JUN, KCNJ6, KCNJ8, KIF18B, KIF20A, KIF23, KIF2C, KIF4A, KIFC1, KIT, KLHL14, KPNA2, LATS2, LCA5L, LFNG, LGSN, LHX8, LRFN1, LRRN2, LTC4S, MAB21L1, MAP3K5, MB21D2, MEIS1, MEIS2, MGAM, MGAM2, MKI67, MMP14, MMP24, MYLK2, MYOZ3, MYT1L, N4BP2L1, NDC80, NEUROG2, NFIA, NKX2-4, NLRC4, NOL4L, NOTO, NPC1L1, NPIPB6, NPR2, NR2F1, NRP1, P2RX2, PAQR6, PDE6G, PDGFA, PDK4, PDX1, PGBD2, PHF3, PHLDA3, PIF1, PKD1L1, PLCD1, PLEKHA6, PLEKHD1, PLIN4, PLK1, PNLDC1, POLN, PRAG1, PRC1, PRDM6, PRDM8, PRICKLE1, PRRG4, PRSS37, PRSS57, PRXL2C, PSRC1, PTAFR, PTCH1, PTCH2, PTGDR2, PXDC1, RAB9B, RACGAP1, RASD1, RASSF4, RBM24, RCOR2, RFPL4A, RHOB, RIPK4, RNF152, RNF43, RPRM, RRAD, RTL5, RUMY1, RUMY2, RUMY3, RUMY4, RUNX1T1, RUNX2, SACK1D, SAXO2, SAXO4, SBSN, SEMA6D, SEPTIN4, SERPINB9, SERTAD1, SGK2, SGO2, SHISA2, SHISA4, SLC22A1, SLC45A2, SLC49A3, SLC4A4, SLC6A12, SLC6A13, SLC6A4, SLC7A9, SLITRK3, SNAI1, SOBP, SOCS1, SOX2, SOX21, SOX30, SP8, SPESP1, SPMIP10, SPRY1, SSBP2, ST8SIA1, STING1, STMND1, SYT11, TACC3, TBC1D30, TECTA, TENT5C, TEX14, TG, TGIF1, THSD1, TICRR, TINAGL1, TIPARP, TLX3, TMEM131L, TOP2A, TPH1, TPX2, TRAF5, TSPEAR, TTC39C, TTK, TTYH1, TUBB3, UBA7, UBALD2, UBE2C, VASN, VGF, VLDLR, VXN, WDR31, WDR64, WNT3, WNT5A, ZC2HC1C, ZFAND2B, ZFP3, ZFP36, ZIC2, ZNF132, ZNF160, ZNF280C, ZNF454, ZNF608, ZNF843
Column: FNR-66-8224-s001.docx-1-Gene_Name
Caption: Resveratrol regulates Hsp60 in HEK 293T cells during activation of SIRT1 revealed by nascent protein labeling strategy  Click here for additional data file

Paper: PMC9034730
